Gene lists read by software from the paper's tables and supplementary files (Rummagene). Names were converted to human gene symbols, whatever the organism studied; row order is not kept.

Genes (49): AKT1, ARRB1, BAD, CACYBP, CAMK2G, CDC37, CHUK, COL6A3, CTBP1, DAAM1, DTX3L, EIF4B, EPHA2, FMOD, FN1, GNB2, GRB2, HSP90AB1, IKBKB, ITGA2B, ITGA4, ITGA5, ITGB3, MAP2K1, MAP2K2, MAPK1, NCSTN, NFATC2, NFKB1, PKN2, PLCB1, PLCB4, PPP1CA, PPP2R5E, PPP3CA, RAC1, RAC2, RELA, SERPINF1, SGK3, SMAD4, SYK, TLE3, TNC, TP53BP2, TSC2, YWHAB, YWHAH, YWHAZ
Column: fcimb-14-1446305.nxml-Table_1-Symbol

Paper: PMC11410708
